Paper: PMC10025339
Gene lists read by software from the paper's tables and supplementary files (Rummagene). Names were converted to human gene symbols, whatever the organism studied; row order is not kept.

Column: DataSheet1.docx-0-Gene
Caption: Click here for additional data file
Genes (13): MKI67 FAP CD44 TNC PDGFRB VIM CDH2 ACTA2 PDGFRA FN1 GAPDH B2M CDH1
